Paper: PMC2933229
Source: Rummagene, which extracts columns of genes from supplementary tables. Genes are given as human symbols even where the study used another organism, and not in the table's order.

Column: pone.0012548.s007.xls-Sheet1-Symbol
Caption: 190 probes differentially expressed between PN-Oligo and the combined set of N-Oligo and C-Oligo (**Table S7**)  Significant Comparative Marker Selection Results generated from Rembrandt data comparing proneural oligodendroglioma and all other oligodendroglioma samples. Data were generated using GenePattern 3.0.(0.15 MB XLS)  Click here for additional data file
Genes (388): CSRP1, LUZP2, BID, SLC35G2, NUDT4, OAS1, EFEMP2, TMT1B, MDGA2, RPRM, BMP2, LAMP2, LINGO1, TPPP3, C1RL, TMTC2, CASP1, DPYD, RTKN, PGF, RNASE1, KLHDC8A, FRMD4A, ANXA1, PLP2, PPIF, ITGA2, SPMIP6, FMOD, NNAT, CBLB, PLEKHA4, NOL3, TSHZ1, GRIK2, EFHC2, TRIP4, PDGFRA, RND2, CDH10, EID3, F5, GLUD2, TOM1L1, MSN, CPQ, MMP16, GLMP, GCA, PTCH1, MARCKS, B3GNT5, EPCIP, TRIP6, H2BC5, ZDHHC22, GALNT13, PDPN, LGR6, STEAP3, RICTOR, TFAP2A, IL13RA2, LRRN1, DLC1, RPL37, FKBP9, DCTD, FYN, RORB, ANGPTL2, ITGBL1, LRATD2, KCNK3, COP1, CAPG, RUBCNL, PLA2G5, ANKRD6, XAF1, RUNX1T1, NMI, MAGEH1, ZEB1, TRIM34, CIMAP3, ARHGAP12, CD58, IFIH1, KLRC4, EVA1C, ABCC3, MTHFD2, BCAN, SOCS2, SKAP2, OLIG2, HTATIP2, CCAR1, SAPCD2, SOX4, FAM110B, FAM110C, FAM50B, ARPP21, ARHGAP18, COL8A1, KAT6B, F11R, MVB12A, SMOC1, FAM114A1, ZNF462, CBR1, PAXIP1, TOX, MYCN, IGL, GLRX, RGMB, USP54, LATS2, HSPB6, FAR2, FCGR2A, TMEM100, OLIG1, HERC5, JMJD1C, DMRTA2, SERPINA1, UST, RNASE4, DLG5, VAV3, EMILIN1, GBP1, CADM2, ARMCX4, IFT80, IQGAP1, CELF2, TCF12, PM20D2, RAP2A, TMEM107, VAX2, COL21A1, PDE8B, PARD3, PDLIM4, NFKBIZ, ALOX5AP, HEY1, PSRC1, SPPL2C, ARAP3, CRTAC1, ANKRD35, DRC9, CYP4F3, SIX4, MEGF11, HSPB1, ALDH1L1, GAREM2, AMIGO2, ALCAM, NME5, MN1, CYSTM1, F3, FRY, SP100, MT3, CXXC4, SYNC, VCAN, ADGRL3, SDC4, CAVIN1, CA2, HAPLN1, ISG20, TMEM97, SQOR, PDGFRL, BST2, KLHL26, HERC6, SOX8, SLC24A3, SERPINB1, TAGLN2, TMBIM1, CBR4, WIPI1, SNTG1, TCEA3, AMOTL2, PABPC5, HGF, HEY2, SERPING1, CHST3, ABCA5, EPHB1, PANK1, TICAM2, FERMT1, DDB2, OCIAD2, ETS1, NOG, IRX2, FXYD6, ACAA2, TNS3, RPS23, MTSS1, SAA1, MAP3K20, GALNT3, PDE1C, CSMD3, VASN, YME1L1, BEST3, RIN2, FABP5, ADSS1, P4HA2, HEBP1, SWAP70, REXO2, LRRTM4, ROBO1, SLIT1, APOBEC3G, PCGF2, FSTL1, ECHDC2, SRPX2, MYO5C, MMD2, ETV1, ZNF678, MAML2, SNX22, ACACB, MAOB, GLUD1, SH3D19, RSAD2, NPNT, FLRT1, UFL1, LRRC8A, KLHL23, MX1, HDAC4, OSMR, ST8SIA2, S100A13, ATOH8, NMRAL1, RBP1, TFCP2L1, SELL, BEND7, TAX1BP3, FBXO17, PPIC, STAT1, NDRG2, MAN1C1, SHROOM3, TNK2, DDIT4L, ZBTB20, PARP12, ZMIZ1, MOXD1, PRSS35, MTTP, SLC26A1, SLC2A13, SUSD5, MT1E, NTN4, GLCCI1, PLSCR1, PLS3, DPY19L1, CDH19, BIRC3, AGAP4, ARK2C, NTRK2, MRPS9, RYR3, TRIM56, DSCAM, PIPOX, SERPINF1, DLL3, MTARC2, TNFRSF21, NXN, MT1M, SOX3, ZNF217, KIZ, GABBR1, SEPHS1, RFX7, TET1, SPATA18, CYB5R2, FAM221A, RGN, NET1, FGF12, RAB3IP, CLGN, ZMYND11, RARRES2, PCDH15, H1-2, DSCAML1, MCUB, CASP8, CDHR1, TGFB2, NNMT, MYC, KIF26A, PHYHIPL, LHFPL3, ZNF804A, CLIC1, OAS3, GRIA4, ADORA1, CHI3L1, IFI35, SHD, SLC1A1, NLGN1, CMYA5, POLR2F, JADE3, SCN3A, CHST6, KHNYN, CTTNBP2, PPCS, HADHA, TASOR2, IFI44, RAB34, CALCRL, SOX6, KCNE5, FCHSD2, LAMA2, BCR, RNF135, PLAAT3, LGALS8, PNPLA4, EMP3, BMPR1A, OSBPL10, TIMP3, CFH, FUCA2, UPP1, SAMD9L, ELFN2, CCSER2, TNFRSF11B, MICALL2, PELI2, CFB, CHD7, THBS4, TCF7L2

Column: pone.0012548.s008.xls-REMBRANDT_data_sig-proneural_co-Symbol
Caption: of the mRNA probes that intersect with GISTIC copy number analysis is given in **Table S8**  Integrated RNA and DNA Copy number analysis comparison of low- and high-grade proneural gliomas.(0.19 MB XLS)  Click here for additional data file
Genes (361): TDO2, CNTN1, RFTN2, LRRTM4, SOX8, COXFA4L2, CD44, GLUD1, SPOCD1, HILPDA, MXRA5, SLC44A5, IBSP, SGMS1, RRM2, COL6A3, COL1A1, COL8A1, ALDH5A1, QNG1, COL13A1, SERPING1, SMIM3, ZDHHC22, DEPP1, SLC16A3, HSPB1, ADCYAP1R1, C1RL, FERMT1, HGF, JPH3, CD93, CTSC, KCNIP2, IGFBP3, TPX2, MYO5B, COL12A1, MFAP2, MSR1, ADGRA1, DYNLT3, MMP28, NRSN1, ECT2, HERC5, COL11A1, IGL, HLA-DRA, AEBP1, SLC1A4, CDC42, FAM114A1, AHR, F7, FILIP1L, ADM, CNTN3, PSRC1, HK2, CHD9, STC1, SCN3B, PROM1, NET1, DPYD, HDAC4, TOX, PABPC1L, IGFBP2, TTF2, ISG15, HMMR, RAD51AP1, CEBPD, FCGR3A, GLUD2, TTK, FNDC3B, NCAM1, AKR1C3, NNMT, NIBAN1, RDH10, BMP2, KIF14, SPP1, HOXA3, CSMD3, ENPEP, SP100, NAMPT, GALNT13, HSPA6, NUSAP1, SCD, TGFBI, ZEB1, S100A8, SHANK2, CHI3L1, NTN4, ATOH8, VEGFA, CALD1, ANXA1, HMOX1, HOXA5, LOX, TWIST1, RBP1, CYP7B1, CD226, CENPF, CFH, GRIA4, ALG6, RFTN1, PDK1, SLC6A6, DDX3Y, SLC6A1, COL5A2, PI15, IQGAP2, COL5A1, MN1, GBE1, TOP2A, OCIAD2, PBK, LAMB1, GBP1, PROS1, NDC80, GJC1, KLRC3, CDK2, LUM, FAM222A, DOCK2, AURKA, PPDPFL, PRC1, IFI44, CXCL5, TMEM45A, TOM1L1, NDRG2, SEZ6L, VMP1, CDC20, FSTL1, IGFBP5, PCDH15, IL17D, C1R, PLAU, COL4A2, TCIM, TAGLN2, EFCAB3, CLIC1, LDHA, HYCC1, GNB4, MCAM, ANXA2, TAGLN, SMC4, CCNB1, NTSR2, CFI, PLP2, NOG, SVOP, ABCC3, SLCO1A2, HOXA10, EN1, HPSE2, SNORC, GABRB3, MGP, FKBP9, E2F7, LRP1B, TFPI, PLOD2, FCGBP, RNASE4, ACTN1, SLITRK5, FBLN5, PTX3, CENPK, SHD, KCNN2, CDHR1, KISS1R, COL3A1, VIM, PDLIM1, NRP1, CUX2, IQGAP1, SOD2, SLC15A2, RASL10A, FGFBP3, GABBR1, KLHL32, LOXL2, TCEA3, ACTL6B, KCNK3, SLC4A4, LIX1, SPON1, PCSK6, GABRG1, APOBEC3G, CAV1, LRRN1, BRCA1, MSN, SOCS3, FLNA, SFRP2, EDNRB, PLSCR1, HAUS6, MEGF11, ERO1A, TENT5C, ZNF367, THBS1, REPS2, CNR1, FAM110B, P4HA2, CHGB, GDF15, SERPINA3, MYOF, PLA2G2A, CDKN2C, COL14A1, GGTA1, TGFB2, DAAM2, HLA-DRB1, NUF2, C1QA, SLC1A2, CD14, ADGRL3, MGAT4C, GLIS3, PLIN2, COL15A1, MX1, CENPU, CKS2, USH1C, HEY2, RUMY1, S100A11, LY96, ABCA5, TIMP1, GDAP2, FRZB, ANGPT2, STAB1, INA, MAB21L1, SHOX2, BUB1B, ISG20, RGS20, ETNPPL, CAVIN2, MKX, PHYHIPL, KIF20A, ZNF488, JCHAIN, DSCAML1, ADIRF, CD163, H1-2, RBMS1, MCUB, C1S, SPON2, CPEB3, ITGB3BP, EVA1C, SEC24D, TMEM100, MAP3K20, CA12, STOX1, SLC1A6, FN1, SERPINE1, BCR, COL6A2, WEE1, CHST1, COL1A2, NFKBIZ, GLIPR1, DIRAS3, HOXC6, HLA-DQB1, IGF2BP3, OSMR, SAMD9, CRTAC1, LATS2, FOSL2, S100A6, GFAP, RET, RSAD2, CDC42EP3, SSTR1, MPPE1, ST8SIA4, PAX3, GBP2, ARPP21, TENT5A, F13A1, AVIL, SERPINH1, H2BC12, RNF135, SCG3, ATF3, COL4A1, HSPD1, POU4F1, EMX2, SERPINA1, PRSS23, TUBB6, ASPM, GAS2L3, HOXD10, FAM13C, BCAN, PDPN, HLA-DQA1, KDELR3, ARL4C, HRH1, EMP3

Column: pone.0012548.s009.xls-REMBRANDT_data_survival-filt-pr-Description
Caption: of the mRNA probes that intersect with GISTIC copy number analysis is given in **Table S9**  Integrated RNA and DNA Copy number analysis comparison of proneural oligodendrogliomas and proneural GBM samples.(0.15 MB XLS)  Click here for additional data file
Genes (234): CFH, SPOCD1, MMD2, EVA1C, ZNF217, CYP27B1, CD44, FRY, SOX8, NTNG1, CHST1, HEY2, NHLH2, KLRC3, WEE1, ABCA5, GOPC, SEC61G, OLFML2B, LRIG3, SLC16A1, SWAP70, KISS1R, NCAM1, EDNRB, S100A10, CBR1, MMP28, FKBP5, PTPRC, FCGR3A, LATS2, GLIS3, ISG15, COL6A2, LRATD2, TMED5, CLIC1, POLR2F, CENPF, FCHSD2, AVIL, ARHGAP18, HLA-DPA1, GCLM, IL17D, SLC25A24, COL21A1, BCR, HLA-DPB1, ITGB3BP, MS4A4A, GBP1, HLA-DRB1, MX1, FCGR2A, E2F7, HLA-DQB1, YBX3, SLC1A6, SLC1A2, SPON1, VEGFA, SLC24A3, GABRB3, GDF15, MYT1, APOBEC3G, C1S, C1R, DAAM2, SYTL2, BID, S100A11, SLC43A3, LRP4, CD93, RNF135, LGALS8, SQOR, MS4A6A, MEGF11, TNC, HTATIP2, AURKA, DPYD, MGP, LDHA, MBD6, NRSN1, ADM, METTL1, ATF3, ISG20, F7, EMP3, SERPINB1, HLA-DQA1, CDC20, CTBS, EMP1, EEF1AKMT3, SERPING1, DSCAML1, POGLUT3, IQGAP1, GLIPR1, GNG12, ANXA2, SOCS3, S100A6, F13A1, MGAT4C, GLDN, CA12, F11R, PSRC1, TTF2, SEZ6L, LGALS1, SCG3, SLC25A18, ADORA3, GAS2L3, MSR1, SLC16A3, H2BC12, COL4A1, POU4F1, SHANK2, C5AR1, C1QC, CNR1, CNTN1, COL12A1, VMP1, HS2ST1, MT1M, COL11A1, PAWR, TMEM100, BCAT1, FAM222A, ITGBL1, ZDHHC22, IFI6, ECHDC2, GNG5, IFI44, TGFB2, CTSC, ATP23, RIPOR3, PLIN2, CD58, MCAM, TSPAN31, SHD, MN1, NIBAN1, S100A4, CDKN2C, GDAP1L1, USH1C, NTN4, PDPN, FCGBP, TCEA3, CHD9, CD109, LOXL2, KDELR3, HMOX1, MOXD1, DIRAS3, WLS, PLA2G2A, H2BC5, GBP2, FCER1G, COXFA4L2, TENT5A, ALDH5A1, TRIM34, SAMSN1, SOD2, SERPINH1, BMP2, SLC44A5, C1QB, CDK2, SVOP, ALOX5AP, TAGLN, RUBCNL, PRSS23, DLL3, S100A8, C1QA, AMER2, H1-2, MS4A7, SLC2A10, CAPS, CHI3L1, BUB1B, MAN1C1, TOM1L1, CDC42, COL4A2, TUB, NNMT, BEST3, OS9, RFX7, CHGB, GRIA4, HSPA6, C1RL, HLA-DRA, BCAN, GABBR1, SLITRK5, NOG, CD163, GBP3, EFCAB3, PROM1, OAS1, EFEMP2, TAGLN2, THBS1, ALG6, LIG4
